Paper: PMC7519149
Gene lists read by software from the paper's tables and supplementary files (Rummagene). Names were converted to human gene symbols, whatever the organism studied; row order is not kept.

Column: 41598_2020_Article_72797.nxml--Gene_name
Caption: A total of 379 potential targets were obtained from 3**2**  31 potential anti-breast cancer target genes of active componentsERBB2ESR1AKT1VEGFACTNNB1MYCARTNFEGFRCASP8ESR2MTORBCL2SRCCYP17A1TOP2AEGFMMP1NQO2CASP3PTGS2MMP9MMP2CYP1B1ABCG2ABCB1JUNNOS2PPARGAHRPARP1
Genes (31): AR ABCB1 MMP1 NQO2 MTOR JUN AHR NOS2 AKT1 ESR1 CYP17A1 MMP2 ABCG2 VEGFA EGF PTGS2 CASP3 ERBB2 CYP1B1 PPARG PARP1 CASP8 SRC TNF MMP9 TOP2A CTNNB1 BCL2 MYC EGFR ESR2
